Paper: PMC11251069
Gene lists read by software from the paper's tables and supplementary files (Rummagene). Names were converted to human gene symbols, whatever the organism studied; row order is not kept.

Column: mmc1.xlsx-Supplementary_table_2-Gene_symbol
Genes (441): CAP1 DCST1 CARD10 PFN1 PCBP2 LDHA EIF4A1 KRT5 APOE TBCE ANXA2 SSX2IP ZYX COTL1 LYVE1 HSPD1 FAH C4B SERPINA1 ZNF587B HNRNPA2B1 CENPF F2 MYO5B LGALS3BP PHB1 C8B FN1 PRDX2 CLEC3B ALDOA DNAH6 KRT78 SERPINA7 ATIC SUV39H2 RPN2 SERPINC1 C1S LPA TRAP1 HBS1L TUBB QSOX1 FETUB FGG C2 HLA-A SCAMP1 TUBA1B TBXAS1 AFM RPL17 ITGA2B HPX AZGP1 APOA4 CORO1C KCNN3 TRIM47 DCD HPR FASN C8A ITIH2 AMBP C8G RPL37A CARD9 PRDX1 HRG IL1RAP RACK1 RPS12 SHPRH ENO1 ERVFC1 C6 GAPDH F13B SERPINA3 COLEC11 MYH9 DSG2 DBH THOC2 SERPINA5 CTSD KRT80 LDHB S100A8 PPM1A ACTN1 F13A1 MYOM1 PLEC PDIA3 APOL1 LYZ SERPINF1 KRT17 RPS23 ITIH1 GALK1 CAVIN2 CFHR1 HGFAC C4BPA FLG2 PARK7 VWF KRT16 AIMP2 FCGR3A CD44 OMD TUBA1C VDAC1 SLC25A6 HNRNPU ITIH4 PRTG ACLY FREM3 ECM1 STOM APOA1 KRT6B VCL PARVB CSRP1 CCT5 FLRT1 ITIH3 AARS1 LTBP1 CFL1 HSPA8 SH3BGRL3 EIF5A HBA1 FGA ABCC4 CCT7 EEF2 DHX9 PTMA KRT18 MCM4 PLTP CRYBG2 TOPAZ1 DSG1 MAP2K7 PDLIM1 DENND1A CPS1 OS9 SAP130 POTEI HBB SMG1 ITGB3 GPLD1 PHB2 APOC2 FLNB DYNC2LI1 MRPL58 RPS6 ACAA2 PON1 TGM3 CFP ILK TPI1 RAN CKB BTD FHAD1 KDM8 SERPINA4 TMSB4X ABCA12 HNRNPK NDST1 CALML5 PGLYRP2 S100A9 MAP3K21 LRG1 TGM1 F9 PSMD3 BCHE PGK1 TF FLG TCTN2 LPIN1 CPN2 HP MMRN1 GSTP1 RAP1B PI16 KPRP GP1BB ATP5F1B F5 SAA4 CFH SHBG JCHAIN FLNA LASP1 ACTB APOB CCDC117 IGLL1 PUS7L LGALS1 VIM LAMP2 OTOG FGB SLC15A4 C4BPB CFB PON3 HSP90AA1 CNOT1 APCS CPN1 GSN CPB2 RPS2 TMEM132D PRKAR1B FBLN1 FCHSD2 F12 RBP4 OXCT1 HRNR HNRNPL DHX36 KRT2 PPIA C4A C1RL CA1 KRT10 SELL SERPINA6 KRT20 KRT9 CD5L FSCN1 C7 CPAMD8 CDH18 PIK3CD APOF PSPC1 RSU1 CALR C2CD3 H3C15 FCGBP C1QA APOM MASP1 BNC2 TFRC MAPK8IP3 PPBP HSPA5 KRT6A MBL2 SERPINF2 SRGN EPPK1 CHFR PLEK PCBP1 HSP90B1 TKT CSE1L ACTBL2 F10 A2M LBP IGFALS CNDP1 WDHD1 PA2G4 TUBB1 DPY19L3 HNRNPLL MSN SERPIND1 CFI CAT F11 UBA2 VTN DIAPH2 RPS3A AGT HADH LOC102724971 ABCA1 CD9 PRG4 CLIC1 KNG1 TSN PTGDS PEAK3 SERPINA10 PES1 C1R LUM MRC2 OVCA2 EXTL3 HSPB1 RFX8 FCN3 CDH5 HSPA9 JUP PLA2G2E MTPN A1BG FAT2 SAMHD1 C1QB CA2 TLN1 KBTBD12 ACTN4 PECAM1 CLU FERMT3 KRT19 AHSG EIF4A2 TUBB4B ARHGDIB HSP90AB1 MYH14 SPECC1L NPM1 XPNPEP1 KCNB1 CCT2 PSMA5 TAGLN2 ABCC2 APOH H4C1 DNAH9 MMP14 TPM4 KCNJ10 P4HB TTR CST3 ATRN CEP20 CSTA APOC3 QSER1 CD14 TGFB1 YWHAZ PROS1 CHST9 PLG CCT6A KRT1 NOD2 CFHR3 C3 ORM1 TUBA4A SELENOP DNAH1 PKM THTPA FSIP2 GP1BA GPX3 SERPING1 IGFBP3 IGLL5 HSD17B10 WDR1 C1QC YWHAG HNRNPM HBD PNPLA8 RPL3 PROZ RPLP1 B2M KRT14 KCNN4 ALB TXN S100A7 TRIO KLKB1 APOC1 CP WFS1 NUCLEOLIN ZNF732 DDX46 KRT77 HNRNPC C5 GC SCML2 HNRNPA1 THBS1 RNF40 ORM2 DHX16 MAP4 AGGF1 MYL6 LCAT C9 DSP APOA2 GSPT1 APOD

Column: mmc1.xlsx-Supplementary_table_3-Gene_symbol
Genes (610): POF1B PKM SDCCAG8 GLUL KRT9 TCTN2 DECR2 C19orf33 LCP1 ADD1 SPART GC CPB2 GCM1 LCAT COL1A2 PTCH1 DNAH9 FAM186A CDK2 COMP HBB CCT4 LUM NIPBL ABI3BP TFCP2 SH3BGRL3 SMPD1 TLN1 KPRP KRT6C FCHSD2 TFRC APOA2 SELENBP1 ITIH2 AMBP EEF1G BGN MRPL24 F9 HSPA5 FBXW5 MMRN1 SETX TUBA1B YWHAE C8B ADARB1 SAA2 PLXDC2 RPL14 PPIB GK5 KCNK3 ARG1 ORM1 PEBP1 SLC2A10 LGALS7B CFD CLU PLEK DCN PGK1 OMD KRT6B AOC3 CILP TOPAZ1 ALB SOCS3 HP ALDOB ATP5F1B TNC APP EVPL UNC79 KRT4 MYO1D PON1 PNPLA8 MSN JUP INTS11 ODAD3 ANGPTL3 RFT1 FLNA COL14A1 RBP4 PROZ SUGT1 QSOX1 C2 DSG1 CKM RPS6KA4 OS9 CAVIN2 PSMD3 PON3 RNF213 NFKBID FLT3 PEPD C4A RPLP2 GAPDHS EEF2 CPN1 FN1 NRK XPO5 C9 TXN SESN2 HK2 NBEAL1 CFHR2 PRPF19 EPAS1 APOB GALK1 S100A4 CTSD RAD50 HABP2 HGFAC SERPINA3 FGG CYP2A7 GSTP1 H1-3 COL1A1 PRUNE1 S100A9 APOF ITGA2B KRT86 PRDX2 EBF3 SYNPO2 SERPINB3 S100A7 CFHR4 TBCE HLA-A SERPINA7 WDHD1 SELL SERPINA6 B2M TUBA4A C18orf63 C7 FBLN1 TUBB VWF DSP LPA TUBA3E PIGR FBXO39 GALNT17 F11 KNG1 S100A6 ATRN P4HB PPP1R3F LAMA5 MYSM1 ZNF846 POSTN TCAF1 PROC ALDH1A3 ECM1 PFN1 PRDX5 PITRM1 PTMA CCDC171 AKAP6 OGN CA2 MPO CALML5 GUCD1 CLIC1 ITIH3 SNAPIN CALR C1QC MYL6 APOD OAT PEX6 BCHE SIRAL2 FMOD FGB DPP3 HLA-DRB5 PI16 GPC6 AP2M1 CORO1C F13B ORM2 BNC2 ZYX ENO1 CD44 CDR2L OTUD5 TPM4 ANXA5 GAPDH ATF7IP APOC4 TTC28 PDIA3 VIM CNDP1 HBA2 ARPC4 MST1 ACTG1 FCGBP IGFBP6 CAPG COL27A1 HSP90AB1 MCM4 DBH ASB18 NLRP2 COL12A1 PPIA JCHAIN FLG2 CLEC3B FGA EIF4G1 C1RL FAT2 FCGR3B C1S TPI1 APOC2 BBS7 IGLL1 POTEJ AATF S100A3 VCL C5 KRT79 F12 SPRR2G ARHGEF6 ABCA12 PCYOX1 KRABD2 SERPIND1 CYRIA RSU1 C4B_2 PF4 DQX1 VWA8 SERPINA1 CSTA WAS APOL1 MTPN KDM2A APOA4 STS C1R FHL1 KRT5 PDLIM1 MASP1 AHNAK NOMO1 YWHAH FAH MBL2 HRG SERPINA5 PRDX1 CD5L DNMT1 H3-3B CDH13 ACTN1 MYH9 WSCD2 LYZ PKP1 PIK3CG GP9 LMNA MTHFD1 TTN KLKB1 SLC3A2 FAM234B SHROOM2 SRGN KRT1 C4BPB ZBED6 SERPINC1 H1-5 SPIB HYDIN APOC1 CD14 PHF6 NUMA1 NUP205 DNAH17 ASPN IGLL5 DYNC2LI1 YWHAZ IQCC GLDC IGF1R APOA1 H1-2 METTL16 BTD ALKBH4 COLEC11 APMAP PROS1 ITIH4 CAP1 HOOK1 DPYSL3 LDHB COL6A1 TTR PZP CFL1 UGP2 ABCA1 MYBPHL LOC102724971 IARS2 ALDOA CEBPZ DCD SLAMF6 GMPR2 HADHA LARP4B FCN3 PARVB F10 ZFYVE21 ATM PRKDC C1QA KRT6A PRKCZ CSTB HPX VCAM1 MCF2L AFM LGALS1 EPPK1 MYO7B CNTNAP4 GSN MAST2 PRELP TF COL6A3 XPO7 CD9 HMMR CPNE7 CRP PPP4R1 FABP5 OXR1 KRT80 A1BG NDST1 TMSB4X PCDH9 CBFA2T3 C1QB RAPGEF4 MYL1 ANXA1 GOLGA2 APOM PALM3 PRG4 SERPINF2 ACTR8 F5 TAGLN2 HSP90B1 EIF4G2 AGT NAMPT C4BPA MUC5AC MESD CFP C6 SLC39A6 TNXB HBD C3 ANKS6 APOE CFB SACK1F HPR SLC3A1 F13A1 S100A8 CRTAC1 APOC3 PIK3CD ANXA2 CPNE9 PGLYRP2 TRIM29 TMEM63B AK9 H1-4 MSLN FCGR3A SELENOP CST3 ATP5F1A CCDC126 DOCK9 HECTD4 SERPINA10 SSH2 LYVE1 TUBB4A LBP CFHR1 S100A11 SYCP2 CFI FLRT1 CHST9 HSPB1 PABPC4 CA1 CDKAL1 FBXL13 SAA4 TICRR SDK2 SERPINF1 KIRREL1 KRT17 NUP42 PTGDS FTL AGO2 EXOC1 SH3D19 PDE4DIP AHSG CDH5 SCN3A TYMP VTN SPRR1B ITIH1 CTSG PLOD1 OR10R2 STOM PLG TMSB10 EMG1 GRID1 CDC5L HCN3 THBS1 HSPA8 ELAPOR1 COL6A2 KRT10 PPFIBP1 ILK IMP3 UVSSA SOAT2 GPLD1 CFH LDHA DPY19L3 DDX46 CPN2 F2 GRK7 SFN CYP2J2 PYROXD2 TBXAS1 GGA3 FETUB IGF2R FAM111B EFEMP1 APLF C8G ANXA6 VASN SERPING1 CARD10 TOR3A MMP16 MASP2 CETP UBR4 PLXNA2 PARK7 LZTR1 CP ACTB SHBG SERPINB9 ABCC2 GPX3 APOH MGAT4A A2M PMEL PLTP PCDHB16 NFKB2 KRT16 DIRAS2 OBSCN SAA1 LRG1 IGFALS AZGP1 TRIO GMCL2 PKHD1L1 BUD23 DMD WDR1 NFATC3 FERMT3 ITGB3 RAP1B WASF1 LRP1B NUP153 TTK C8A CLCA4 GP1BA FBXL3 APCS LGI3 MON2 ANK2 PKN2 KRT14 VAT1 HGF PPBP PIK3C3 MAP3K21 SPATA1 TUBB1 PNPT1 NEK10 DCST1 CAT LGALS3BP SACS SERPINA4 MGP IQCH TRIM51 CLTC EIF3D WDR49 DSTYK HAL TGFBI DVL1 KRT2 OR2G6 SYNE2
